Source: Rummagene, which extracts columns of genes from supplementary tables. Genes are given as human symbols even where the study used another organism, and not in the table's order.

Genes (5): TNFSF13, CARD9, HLA-DPB1, HORMAD2, VAV3
Column: main.nxml--Gene
Caption: To date, 4 large-scale GWASs3, 4, 5, 6 have identified distinct IgAN susceptibility loci (**Table 1**)  IgA nephropathy susceptibility genes identified by genome-wide association studies6VAV3CFHR1/3 (deletion)ITGAM, ITGAXTAP1, TAP2, PSMB8, PSMB9HLA-DPDEFA1, DEFA3, DEFA5, DEFA6CARD9TNFSF13HORMAD2

Paper: PMC5678672
